Paper: PMC6605753
Source: Rummagene, which extracts columns of genes from supplementary tables. Genes are given as human symbols even where the study used another organism, and not in the table's order.

Column: JEM_20181994_TableS2.xls-gene_lists-Table_S2_Gene_signatures_used_in_Fig_3
Caption: Table S2 (Excel file)
Genes (67): ABCF2, ADAM8, AK5, APAF1, ARHGAP10, ARHGAP26, ARMCX1, ATP1B1, ATP8B4, BACH2, CACNA2D3, CCND2, CD1B, CD1C, CD1E, CD2, CD200R1, CD207, CD5, CD6, CD69, CDCP1, CLEC10A, COL9A2, CRIP2, CST7, DEPTOR, EFNB1, EMP1, ENHO, ETS2, FBLN2, FCER1A, FCGR2B, FCRLB, FZD2, GALM, GANC, HACD1, ID3, IL1R1, IL1R2, IL6R, LAMP3, LAYN, LGALS1, LRP1B, LRTM1, LYPD3, MAP3K6, MSLN, MYO1A, NCCRP1, OLFML2A, PEA15, PEX11A, PHETA1, PKIB, PPP1R16A, PROCR, PTGFRN, PTGS1, RTN1, SMOX, TRIB2, TSGA10IP, ZNF469

Column: JEM_20181994_TableS2.xls-gene_lists-Unnamed_2
Caption: Table S2 (Excel file)
Genes (358): ACAT1, ACP5, ACP6, ACSL5, ACTN1, ACTRT3, ADAD2, ADGRG6, ADORA2B, ADORA3, ADSL, AEN, AGGF1, AGPAT1, AIM2, AKAP6, ALOX15, AMY1A, AMY1B, ANXA6, AP3M2, APH1A, APOL1, APOL2, APOL3, ARHGEF35, ARHGEF5, ARL5A, ASAP1, ASB2, BATF3, BCAR3, BCL6, BEX3, BIK, BIVM, BLOC1S6, BMP1, BTLA, BUD23, BZW2, C1QBP, CADM1, CAMK2D, CAMP, CAPN12, CARD10, CARM1, CASP2, CASP6, CBL, CCDC62, CCDC74A, CCND1, CCR9, CCT2, CD226, CD38, CD59, CDC45, CDCA7, CDH2, CDK6, CENPM, CFDP1, CHN2, CLASP2, CLCN4, CLDN12, CLEC1A, CLEC9A, CLNK, CLSTN2, CNFN, COL4A4, CPNE3, CPVL, CPXM1, CSRP1, CTAGE6, CTNNAL1, CTNND2, CTPS2, CTTNBP2NL, CYB5R3, CYP2E1, DBN1, DCAF13, DCLRE1A, DCTPP1, DENND2B, DESI2, DHCR24, DHRS3, DISP1, DLG3, DNAJC15, DOCK7, DPP4, DPY19L2, DSE, EBNA1BP2, EBPL, EEIG1, EGLN2, EIF5B, EIF6, ENO3, ENOX1, ENPP1, ENPP3, ENPP4, EPCAM, ERAP2, ERMP1, ERO1A, ETV6, FAH, FAM149A, FARS2, FCRL6, FHIP1B, FKBP14, FKBP1B, FLT3, FNBP1, FRMD4A, FUCA1, FUT8, FZD5, GCLC, GCSAM, GINS2, GNAO1, GNAZ, GOLIM4, GPER1, GPRIN3, GPT2, GRAMD2A, GRAP2, GSTP1, GYPC, HACD2, HCN3, HDAC9, HLA-DOB, HLA-DPB1, HMGA1, HMGCS1, HOXA5, HOXA9, HPS5, HSDL2, HYAL3, ID2, IDO1, IDO2, IRAK2, ISYNA1, ITPR3, ITPRIPL1, KATNA1, KDSR, KIF11, KIF16B, KIF2A, KIT, KLF8, KLHL22, KLHL5, KLRG1, LIMA1, LMCD1, LONP2, LONRF1, LRBA, LRRC1, LRRCC1, LYRM4, LZTFL1, MACROH2A2, MAGEE1, MARVELD3, MATK, MCM10, MCM4, MCUR1, MESP1, MIF, MMP25, MND1, MNS1, MPP3, MRPL18, MSMO1, MTERF2, MTREX, MTRR, MVB12B, MYC, MYLK, MYO1D, NCALD, NDN, NDUFS4, NEDD4L, NEGR1, NET1, NIPSNAP1, NLRP4, NMNAT3, NSMAF, NT5C3B, NUP155, OAT, OSBP2, OSBPL3, OSBPL9, PAFAH1B3, PAICS, PARM1, PARP3, PARVG, PATJ, PAWR, PCBP4, PCLAF, PDE4B, PHLDA3, PIGZ, PIK3CB, PIPOX, PKP4, PLCD1, PLCH2, PLEKHA5, PLK2, PLXNA1, PLXNB1, PM20D2, PMPCB, PNLDC1, PNMA1, POLA2, POLR1E, PPIL1, PPM1H, PPM1M, PPT1, PPY, PRKCZ, PSEN2, PTCD2, PTGES2, PTK2, PTPN2, PTPN22, PTTG1, RAB11A, RAB11FIP4, RAB29, RAB30, RAB32, RAB33A, RAB3IP, RAB7B, RASGRP3, RAVER2, RCOR2, RGS10, ROBO1, RPAP3, RSPH14, RUSC1, SCML1, SDHA, SEMA4F, SENP8, SEPHS2, SH3RF2, SHE, SHTN1, SLAMF7, SLAMF8, SLC16A9, SLC2A5, SLC39A12, SLC39A8, SLC44A1, SLC46A3, SLC66A1, SLC9A9, SLCO5A1, SMARCA5, SMO, SMPDL3B, SNX13, SNX22, SNX3, SOBP, SOX12, SPIN3, SPRY2, SRPK1, SSPN, ST7, STRADB, STX3, TACSTD2, TAP1, TAP2, TDRD10, TEX11, TFDP1, TGM2, TGM5, THBD, THEM4, TLCD3A, TLR10, TLR3, TMEM14A, TMEM237, TMEM97, TOMM34, TOX, TPMT, TRAF5, TRAK1, TRERF1, TRIB3, TSPAN2, TSPAN33, TSPOAP1, TTF2, UBE2C, UNG, VAC14, VAV3, VCAM1, VOPP1, VPS37D, WASF3, WDR33, WDR41, YEATS2, ZBED3, ZDHHC18, ZNF215, ZNF232, ZNF366, ZNF417, ZNF462, ZNF586, ZNF627, ZNF662, ZNF711

Column: JEM_20181994_TableS2.xls-gene_lists-Unnamed_4
Caption: Table S2 (Excel file)
Genes (181): ABCA1, ABCC5, ACRBP, ADAM9, AHCY, AKR1A1, ALG9, AMDHD2, ANGPTL4, ANOS1, ANXA4, AP1B1, AP2A2, APOE, APPL2, ASPH, ATP6V1C1, ATRN, BBS4, BBS5, BNC2, C2, C3AR1, CALM3, CALML4, CALU, CARD6, CCL2, CCL3L1, CCL8, CD163, CD163L1, CD63, CDK5RAP2, CELSR1, CEP72, CEPT1, CFH, CHDH, CHST13, CLN6, CLTA, CMBL, CMKLR1, CNRIP1, COMT, CRYBB1, DENND11, DISP1, DNASE2, DNMT3A, DOCK4, DYNLT3, EMP1, EPB41L3, ERP44, FAM234B, FCER1G, FCGBP, FCGR3A, FCGRT, FCHO2, FECH, FKBP15, FMO4, FOLR2, FRMD4B, FUCA1, GAL3ST4, GALC, GBGT1, GCH1, GLMP, GLUL, GNPDA1, GNPTAB, GPR34, GRIN3A, GSDMA, HRH1, HSD17B14, ICAM2, ID3, IFT122, IGF1, IGSF10, IL10RB, IL17RB, ITGA9, ITGAV, ITPR2, KANK2, KCNMA1, KITLG, KLF2, KLHDC8B, LACC1, LGMN, LILRB5, MACF1, MAFB, ME1, MERTK, MGAT5, MMP9, MOB3C, MRO, MS4A4A, MYO10, MYO5A, NEU1, NFU1, NLN, NPC1, NPC2, NPL, NUPR1, NXF3, OGDH, P2RY12, PAPSS2, PDIA6, PIGM, PLEKHM2, PLTP, PLXND1, PVALB, RAB3IL1, RAB5C, RCN3, RMDN3, RNF135, RNF141, SCARB2, SELENOP, SFXN2, SGMS1, SGTB, SIGLEC1, SIGLEC7, SLAMF6, SLC16A7, SLC2A5, SLC35F6, SLC36A1, SLC38A7, SLC40A1, SLC46A1, SLC9A9, SNX24, SNX6, SPCS2, STARD8, STEAP1B, STOM, SWAP70, TBC1D19, TBC1D8B, TCEAL9, TCN2, TDRKH, TEC, THBD, TIMP1, TLR1, TMEM147, TMEM150B, TMTC3, TNIK, TNS1, TNS3, TRIM47, TRMT5, TTYH3, UACA, UBXN8, VAT1, VPS35L, VSIG4, WDFY3, ZNF438

Column: JEM_20181994_TableS2.xls-gene_lists-Unnamed_6
Caption: Table S2 (Excel file)
Genes (130): ABCA1, ABCC3, ACP2, ACVR2A, ADA, ADAMDEC1, ADAMTS2, ADM, ADORA3, ANGPTL4, ANOS1, APOC1, APOE, ARMC2, ASB1, BBS5, C2, C5AR2, CASP5, CCL7, CCL8, CD163, CD28, CMKLR1, CRYBB1, CTSL, CXADR, CXCL10, DAB2, DEFB1, DOCK4, DPYSL3, DRAM1, ECM1, EDNRB, EPAS1, EPHB2, ERRFI1, FABP3, FBLN5, FCGR3A, FFAR2, FFAR3, FLNB, FMNL2, FN1, FOLR2, FZD5, GAL3ST4, GIMAP5, GLMP, GPNMB, GSTT1, HAMP, HECTD2, HNMT, HS3ST1, HTRA1, IBSP, IL10, ITGAV, ITSN1, KCNJ15, KCNMA1, KIR2DL3, LACC1, LAMC1, LHFPL2, LILRB5, LYVE1, MAF, MAPK13, MARCO, ME1, ME2, MERTK, MGLL, MMP14, MMP19, MRO, MTSS1, MYC, MYO7A, NEURL2, NLN, NPC1, NPL, NR1H3, NRP2, NTAN1, NUPR1, OLFML2B, PCDH12, PCOLCE2, PGA3, PGA4, PGA5, PLIN2, PLOD2, PLPP3, PLTP, PPARG, PROS1, PTGER2, RAB3IL1, RASA1, RNASE1, RNASE3, RNF141, SCARB2, SCIN, SDC3, SELENOP, SEMA3A, SLAMF6, SLC28A3, SLC2A5, SLC38A6, SLC38A7, SLC7A8, SLCO2B1, SNX24, STAB1, TCEAL9, TCN2, TMEM117, TMEM37, TNS1, TPRG1, TREM2

Column: JEM_20181994_TableS2.xls-gene_lists-Unnamed_8
Caption: Table S2 (Excel file)
Genes (171): ADAM12, ADAM19, ADAM23, ADAMTS15, ADD2, ADTRP, AKAP12, AKAP5, ALCAM, ALDH1A2, ALDH5A1, ANKRD55, ANO9, APOD, APOL4, ASTN2, BACE1, BATF3, BIRC3, CALCRL, CAVIN3, CCDC85C, CCL17, CCL19, CCL22, CCNA1, CCR7, CD1A, CD1B, CD1C, CD1E, CD200, CD226, CD83, CDH1, CDH23, CDR2L, CEP112, CH25H, CLC, CLDN1, CNIH3, COBLL1, CPNE4, CRABP2, CSF1, CTLA4, CYP4Z1, DENND2B, DHRS11, DIPK1A, DMPK, DMWD, DOCK3, DSG2, DUSP4, EBI3, EHF, ELFN1, ESPNL, FABP4, FAIM2, FAM110B, FAM20A, FCER1A, FGD5, FGF9, FHL1, FNBP1L, FSCN1, GALNT12, GALNT18, GIPC3, GOLGA8B, GP1BA, GPC4, GSTT1, H6PD, HRH4, HSD11B1, IGSF3, IL1R1, IL21R, IRF4, ISYNA1, ITGB8, KIAA1671, KIF2A, KLHL3, LAMB1, LAMP3, LHFPL6, LIMCH1, LIPG, LRRK1, LYPD3, MAP1A, MELTF, MID2, MMP12, MRC2, MSC, MYO1D, NAV1, NCAPH, NCCRP1, NDRG2, NET1, NPR1, P2RY10, PALD1, PALLD, PDGFA, PHOSPHO1, PLA2G5, PLEKHA5, PLPP1, PODXL, PPFIBP1, PPP1R14A, PPP1R16B, RAB15, RAB30, RAB33A, RAP1GAP, RASGRP3, RBMS2, RHBDF1, RHOF, RUFY4, SCN11A, SEL1L3, SEMA7A, SLAMF7, SLC16A9, SLC18A2, SLC1A2, SLC22A23, SLC27A3, SLC2A6, SLC7A2, SLC9A7, SLCO5A1, SMOC1, ST8SIA1, STXBP1, TAL1, TIPE3, TLE1, TMEM130, TMPRSS13, TNFRSF11A, TP63, TRABD2A, TRAF1, TRIP10, TVP23A, UBD, USP2, VARS1, VASH1, VOPP1, WDFY4, WFS1, ZBTB46, ZDHHC18, ZEB1, ZMAT4, ZNF366, ZNF618, ZNF827

Column: JEM_20181994_TableS2.xls-gene_lists-Unnamed_10
Caption: Table S2 (Excel file)
Genes (172): ABCB1, ABCB4, ABCD2, ADAM19, ADAM28, ADAMTS10, AFF3, AKAP6, ALOX15, ANKRD20A1, AP1S3, ARHGAP42, ARHGAP5, ASF1A, AXL, BANK1, BCAR3, BCL2, BCL7A, BHLHE41, BMERB1, BTLA, C12orf75, CCDC50, CCL22, CCND2, CCR4, CCR6, CCSER1, CD1A, CD1B, CD1C, CD1E, CD2, CD207, CD226, CD5, CD72, CEP112, CFI, CHRNA6, CIITA, CLEC17A, CLEC4F, CST7, CTLA4, CTSW, CXCR3, CYP2S1, DENND5B, DIPK1A, DTNA, DUSP5, E2F7, EPHB3, FADS2, FANCD2, FCER1A, FGF9, FHIP1A, FLT3, GAS6, GHRL, GIPR, GPER1, GPR171, GPX7, H2BC9, H3C11, HDAC9, HIC1, HLA-DOA, HLA-DOB, HLA-DQA2, HLA-DQB1, HOMER2, HOXA9, HPGD, HPGDS, IL18R1, IL1R2, IL2RG, INPP5F, IRF4, ITM2C, JHY, KBTBD8, KCNK6, KIT, KLF8, LIMCH1, LRP1B, MACROH2A2, MAP4K1, MCOLN2, MMP12, MOCOS, MRC1, MSLN, MYEF2, MYO1D, MYO5C, NDRG2, NET1, NFATC2, NIPSNAP3B, NR4A3, OXCT1, OXGR1, P2RX5, P2RY10, P2RY14, P3H2, PALD1, PALLD, PARM1, PDLIM1, PIK3C2B, PLD4, PLEKHA5, PLEKHG1, PLPP1, PON2, PPA1, PPM1J, PPP1R14A, PPP1R16B, PRKCH, RAB30, RAB33A, RAVER2, SCN9A, SEL1L3, SEMA7A, SERPINF1, SEZ6L, SH3BP4, SIGLEC6, SLC30A4, SLC35F2, SLC38A1, SLC41A2, SLC4A3, SLC7A11, SLC9A7, SPIB, SPRY2, SRGAP3, ST18, STAP1, STON2, TCEA3, TESPA1, TLR10, TMEM109, TMEM156, TMEM163, TMEM236, TMEM97, TOMM34, TRABD2A, TRIB2, TRPC6, TSPAN33, TSPYL5, TTLL9, TVP23A, USP53, UST, ZBTB46, ZNF366, ZNF439

Column: JEM_20181994_TableS1.xls-top_genes_per_cluster-Unnamed_3
Caption: Table S1 (Excel file)
Genes (173): ACP5, ACY3, ADA, ADAMDEC1, ALDH2, ALOX5AP, AOC1, AP1S2, APOC1, APOE, AREG, ATOX1, BASP1, BATF3, BIRC3, BIRC5, BTG1, C1QA, C1QB, C1QC, C1orf54, CA2, CADM1, CAPG, CASP1, CCL19, CCL22, CCL3, CCL3L3, CCL4, CCL4L2, CCND1, CCR7, CD14, CD164, CD1C, CD1E, CD52, CD83, CDK1, CENPF, CFP, CKS1B, CKS2, CLEC10A, CLEC9A, CLNK, CPNE3, CPVL, CST3, CST7, CTSD, CTSS, CXCL8, CXCR4, CYBB, DNASE1L3, DOK1, DUSP5, DUT, EBI3, FCER1A, FCGBP, FCN1, FSCN1, FTH1, FTL, FXYD5, G0S2, GLIPR2, GSN, GTF2IRD1, H2AX, H2AZ1, H4C3, HERPUD1, HES1, HLA-DPA1, HLA-DPB1, HLA-DQA1, HLA-DQA2, HLA-DQB1, HMGB1, HMGB2, HMGN2, ID2, IDO1, IER3, IFITM2, IFITM3, IL1B, IL22RA2, IRF8, ITM2B, JAML, LAD1, LAMP3, LGALS2, LILRB2, LMNA, LST1, LTB, MAFB, MAP1LC3A, MARCKS, MARCKSL1, MEF2C, MGLL, MKI67, MMP12, MMP9, MNDA, MS4A7, MSI2, MT1X, MT2A, NAAA, NPC2, NPM1, NUB1, NUCKS1, NUSAP1, PCLAF, PHACTR1, PILRA, PKIB, PLAC8, PLD3, PLP2, PPA1, PPP1R14A, PPT1, PRDM16, PSTPIP2, PTGDS, PTMS, RAB32, RAB9A, RASSF4, RGCC, RGS10, RPS27L, RUNX3, S100A12, S100A2, S100A3, S100A6, S100A8, S100A9, S100B, SAMSN1, SERPINA1, SFTPD, SMC4, SNX3, SOD2, STMN1, STXBP2, TK1, TMEM176A, TMEM176B, TNFAIP2, TNIP3, TOP2A, TUBA1B, TUBB, TXN, TYMS, UBE2C, UBE2S, VMO1, WDFY4, ZFP36L2

Column: JEM_20181994_TableS1.xls-heatmap_figS2C-CLEC10A
Caption: Table S1 (Excel file)
Genes (94): ADA, AP1S2, ATP6V1B2, C12orf57, CARD16, CASP1, CASP4, CCL3, CCL3L3, CCL4L2, CD1C, CD300E, CD44, CEBPB, CEBPD, CFP, COXFA4L3, CSF3R, CSTA, CTSS, CXCL8, CXCR4, EMP3, EREG, FCER1A, FCN1, FGR, FOS, FPR1, FTH1, GADD45B, GK, GMFG, GPR183, HCST, IER2, IER3, IFITM2, IFITM3, IGSF6, IL10RA, IL1B, IL27RA, JAML, JUNB, KLF4, LGALS3, LILRA1, LILRA5, LILRB1, LILRB2, LILRB3, LYST, MAP1LC3A, MNDA, MS4A7, MT-ND3, MT1X, MT2A, NAGK, NAMPT, NFKBIA, NFKBIZ, NINJ1, PHACTR1, PILRA, PLAC8, POU2F2, PPA1, PRELID1, PTGIR, PTPRC, RPL36A, S100A12, S100A4, S100A8, S100A9, SERPINA1, SERPINB1, SLC2A6, SOD2, SRGN, STXBP2, TMEM107, TNFAIP3, TNFSF13B, TXNIP, TYMP, TYROBP, VCAN, WSB1, ZEB2, ZFP36, ZFP36L2

Column: JEM_20181994_TableS1.xls-heatmap_figS2D-C1QA
Caption: Table S1 (Excel file)
Genes (98): ACP2, ACP5, ADAMDEC1, AIF1, ALOX5AP, ANXA2, APOE, ASAH1, ATOX1, ATP6V0B, ATP6V1F, C1QB, C1QC, C3AR1, CAPG, CCL3, CCL4, CD14, CD4, CD44, CD63, CD68, CD81, CEBPB, CMKLR1, COL6A2, CREG1, CSF1R, CSTB, CTSA, CTSB, CTSD, CTSL, CTSS, CYBA, CYBB, DAB2, DMXL2, DNPH1, DUSP6, ENPP2, FCER1G, FCN1, FTH1, FTL, FYB1, GRINA, GRN, HNMT, IGSF6, IL1RN, IL4I1, ITM2B, LAIR1, LGALS1, LGALS3, LILRB2, LILRB4, LMNA, MAFB, MMP12, MMP14, MMP9, MS4A7, MYDGF, NICOL1, NOP10, NPC2, NR1H3, NRG1, OLFML2B, P4HB, PLA2G7, PLAUR, PLD3, POLR2L, PRDX1, PSAP, RAC1, RNF130, S100A11, S100A8, S100A9, SAT1, SERPINA1, SGPL1, SLC16A3, SLC7A7, SLCO2B1, SOD2, STAB1, TLR4, TMBIM6, TMEM119, TMEM176A, TMEM176B, TSPAN4, TYROBP

Column: JEM_20181994_TableS3.xls-top_genes_per_cluster-Unnamed_3
Caption: Table S3 (Excel file)
Genes (160): ANXA1, ASB2, ASCL2, BATF, BTG1, BTLA, CBLB, CCL5, CCND2, CCR7, CD200, CD52, CD69, CD74, CD79A, CD82, CEBPA, CEP128, CHGB, CHI3L2, CITED2, CMTM8, CORO1B, CXCL13, CXCR5, CXCR6, CXXC5, DHRS7, DUSP1, DUSP2, EEF1D, EGR2, EMP3, FAM3B, FAM43A, FKBP5, FOS, FOXB1, FYB1, FZD3, GBP2, GFOD1, GIMAP4, GIMAP7, GLRX, GNG4, GPR183, GPX1, GZMA, GZMK, H2AZ1, HAL, HCST, HES6, HEY1, HLA-A, HLA-DMA, HLA-DPA1, HLA-DPB1, HLA-DQA1, HLA-DQB1, HLA-DRA, HLA-DRB1, HLA-DRB5, HMGB2, ICA1, ID2, ID3, IGFBP4, IKZF3, IL10, IL10RA, IL32, IL7R, ISG20, ITM2A, JUN, JUNB, KLF2, KLF6, KLRB1, LAG3, LAT, LDLRAD4, LGALS3, LGMN, LIMS1, LPP, LSP1, LY6E, NAP1L4, NDUFB2, NFATC1, NFKBIA, NFKBID, ODC1, P2RY8, PASK, PBXIP1, PDCD1, PIM1, PKM, PLAAT4, PLAC8, POU2AF1, PPP1CC, PRDM1, PRKRA, PRNP, PTGER4, PTMS, PTTG1, PVALB, RAB27A, REL, RGS1, RILPL2, RNF213, RORA, RTP5, S100A10, S100A4, S100A6, SAMHD1, SCGB3A1, SELENOW, SELL, SH2D1A, SLC2A3, SLC7A10, SMCO4, SMPD3, SOCS3, SOD1, SPINT2, SRGN, STMN1, TENT5C, THADA, TMEM123, TMSB10, TNFAIP8, TNFRSF18, TNFRSF1B, TNFRSF4, TOX2, TPI1, TSC22D3, TUBA1B, TUBB, TXNIP, TYMP, UCP2, VIM, VOPP1, VSIR, XXYLT1, ZFP36, ZFP36L1, ZFP36L2

Column: JEM_20181994_TableS3.xls-top_100_conserved_genes_Tfh-PDCD1
Caption: Table S3 (Excel file)
Genes (91): ASCL2, ATP5ME, BBLN, BRK1, CALM2, CAV1, CD200, CD53, CD79A, CD82, CEBPA, CHCHD2, CHI3L2, CLEC7A, CORO1B, COTL1, COX6A1, COX6C, COX7C, COXFA4, CTTN, CXCL13, CXCR5, CXXC5, DHRS7, ELOB, ENO1, FAM43A, FBLN7, FKBP5, GAPDH, GNG4, GNG5, H2AZ1, H3-3A, HEY1, HLA-A, HLA-B, HNRNPA1, ICA1, ID3, ITM2A, KSR2, LIMD2, LPP, NDUFB1, NDUFB2, NFATC1, NR3C1, NUCB2, OAZ1, P2RY8, PARK7, PEBP1, PFN1, PGAM1, PKM, PON2, POU2AF1, PPP1CC, PVALB, RAB27A, RAP1A, RHOA, RILPL2, ROMO1, RPL15, RTP5, SCGB3A1, SEC11C, SELENOT, SERF2, SH2D1A, SLC25A5, SLC7A10, SMCO4, SOD1, SPCS2, SRGN, SRP14, TIGIT, TOX, TOX2, TPI1, UBL5, UCP2, UQCRC2, VAMP8, VOPP1, WDR83OS, XXYLT1
